Source: Rummagene, which extracts columns of genes from supplementary tables. Genes are given as human symbols even where the study used another organism, and not in the table's order.

Genes (340): ABCA1 ABL2 ACSL3 ACSS1 ADD3 ADM AFF4 AHCTF1 AIDA AKAP12 AKT3 ALDH2 ALKBH1 ANGPTL1 APOE ARRDC3 ASH1L ATG16L2 ATP6V0A1 B3GNT5 BACH2 BANK1 BCAR3 BCL10 BCL7A BCLAF1 BEND5 BFSP2 BIN1 BIRC3 BLK BPTF BRD8 BRWD1 BTK C1GALT1 CABLES2 CAMK2D CAPG CASP4 CBX7 CCM2 CCR6 CCR7 CD19 CD22 CD37 CD38 CD55 CD72 CD79A CD79B CD93 CDK5R1 CDT1 CECR2 CEP43 CEP89 CERK CERS4 CHCHD10 CHCHD7 CHD1 CHD2 CNN3 CNR2 COQ8A CPM CPSF2 CPSF6 CR2 CRISP3 CSNK1G3 CTPS2 CTSE CXCR4 CXCR5 CYP39A1 CYTH1 DCLK2 DDX1 DDX41 DDX54 DENND5B DGKD DHX32 DIRAS2 DMXL1 DNAJB2 DNASE1L2 DNPEP DOCK9 DOK3 DPM3 DUS2 DUSP4 DYNLT3 EAF2 EBF1 EDARADD EHD1 EHD2 EIF2AK3 EML4 ENDOU EPHX1 ERO1B ETS2 EZR FAM111A FAM167A FAM76B FAR1 FARSB FCGR2B FCHSD2 FCMR FCRL1 FCRLA FHIP1B FKBP3 FMNL3 FOXN3 FOXP1 FPGS GAD1 GADD45A GBP3 GGA2 GGH GPCPD1 GPD1L GPR174 GPR18 GRAP GRPEL2 GUCD1 H3-3A HDAC10 HELZ2 HIP1R HMCES HOOK1 HSPA9 HVCN1 ICAM2 ID3 IKZF3 IL12A IL4R IL5RA INPP5F INTS12 IP6K2 IQCB1 IRAK3 IREB2 IRF4 IRGQ IRS2 ITSN2 KCNJ1 KCTD3 KLHL12 KLHL14 KLHL24 KTN1 LAMC1 LGALS8 LIPC LMBRD1 LPXN LY6E LYL1 MANEA MAP3K1 MAPK11 MAPK12 MARVELD2 MBD4 MCOLN2 MED13 MEF2C MGST1 MIF4GD MINDY1 MS4A1 MTERF2 MTF2 MTM1 MTSS1 MYBPC2 MYC MYL4 MYO1C MYO1E MZB1 N4BP2 NEIL1 NIBAN3 NID1 NOP56 NR1D2 NRP2 NSF NSUN4 OPTN OSBPL9 OSGEPL1 OTUB2 P2RY10 PABPC4 PANK4 PARP1 PAX5 PCK2 PCMTD2 PDPN PECAM1 PFN2 PGAP1 PHGDH PHIP PHTF2 PIK3R4 PIKFYVE PLEKHA2 PLEKHM1 PLK2 PLPP3 PNISR POLD1 POLR3E POU2AF1 POU2F2 PPP1R16B PPP3CA PQBP1 PRKCE PRKD2 PRXL2A PTP4A3 PXDC1 PXK PYCR1 PYHIN1 QRSL1 RABEP2 RABGAP1L RALGPS2 RAPGEF3 RAPGEF5 RASD1 RDH12 RELN REST RETREG1 RFTN2 RGS13 RNF144A RPS10 RPS24 RPS9 S1PR3 SAMD9L SAPCD1 SBK1 SCAF11 SCD SDC1 SEC61A2 SERINC3 SERINC4 SF3A3 SFI1 SFN SGMS1 SH2B3 SH3BP5 SLC12A6 SLC25A19 SLC7A1 SLF2 SMAP2 SMIM14 SNAP29 SNN SNX2 SNX25 SNX30 SNX8 SPNS2 SRPK3 SSPN STK11IP STK17B SULF2 SWAP70 SYK SYPL1 SYVN1 TCF3 TEC TGFBR2 TGIF1 TMED8 TMEM123 TMEM243 TMEM245 TMEM26 TMOD3 TNFRSF13C TPD52L2 TPST1 TREML2 TRIM11 TRMT1 TTPAL TUG1 TUT1 TUT4 TXNDC16 TXNRD3 UBLCP1 UNC50 USP18 USP24 UTP20 UTP25 VPREB3 WARS1 WDR74 WDR77 ZBTB10 ZFP36L1 ZFP82 ZHX2 ZMAT1 ZMYM5 ZNF318
Column: 12864_2015_2012_MOESM2_ESM.xlsx-B_SIG_mean_2x-Unnamed_1

Genes (171): ABCA1 ACSL3 ACSS1 AFF4 AIDA AKAP12 ALDH2 ANGPTL1 ASH1L ATP6V0A1 B3GNT5 BANK1 BCAR3 BEND5 BFSP2 BIN1 BIRC3 BLK CABLES2 CCR6 CD19 CD37 CD55 CD72 CD79A CD79B CD93 CECR2 CEP89 CHCHD10 CHCHD7 CNN3 COQ8A CPM CR2 CRISP3 CXCR4 CXCR5 CYP39A1 DDX41 DENND5B DGKD DIRAS2 DOK3 DUSP4 EAF2 EBF1 EDARADD EHD1 ENDOU EPHX1 ERO1B ETS2 FAM167A FARSB FCGR2B FCMR FCRL1 FCRLA FOXP1 FPGS GAD1 GADD45A GBP3 GGA2 GPD1L GRAP GUCD1 HELZ2 HIP1R ID3 IL12A IL4R IL5RA IP6K2 IRAK3 IRF4 ITSN2 KCNJ1 KCTD3 KLHL14 KLHL24 LMBRD1 LY6E LYL1 MAPK12 MBD4 MCOLN2 MED13 MEF2C MGST1 MIF4GD MINDY1 MS4A1 MTSS1 MYBPC2 MYL4 MYO1C MYO1E N4BP2 NEIL1 NID1 NRP2 OSBPL9 P2RY10 PARP1 PAX5 PCK2 PDPN PGAP1 PHGDH PHTF2 PIK3R4 PIKFYVE PLEKHA2 PLK2 PLPP3 PNISR POLR3E POU2AF1 PPP1R16B PRKCE PRXL2A PTP4A3 PXDC1 PXK PYCR1 PYHIN1 RABEP2 RALGPS2 RAPGEF3 RAPGEF5 RASD1 RDH12 RELN RETREG1 S1PR3 SBK1 SCAF11 SCD SDC1 SERINC4 SFN SH3BP5 SLC12A6 SLC25A19 SLC7A1 SNN SNX2 SNX30 SNX8 SPNS2 SRPK3 SSPN SWAP70 SYVN1 TCF3 TEC TGIF1 TMEM26 TMOD3 TNFRSF13C TREML2 TTPAL TUT4 TXNRD3 UBLCP1 VPREB3 WARS1 XPOT ZNF318
Column: 12864_2015_2012_MOESM2_ESM.xlsx-B_SIG_minPair_mean_2x-Unnamed_1

Genes (146): ABCA1 ACSL3 ACSS1 AIDA AKAP12 ALDH2 ANGPTL1 B3GNT5 BANK1 BCAR3 BEND5 BIN1 BLK BTK CABLES2 CCR6 CD19 CD37 CD55 CD72 CD79A CD79B CD93 CECR2 CEP89 CHCHD10 CHCHD7 CNN3 COQ8A CPM CR2 CXCR4 CXCR5 CYP39A1 DDX41 DDX54 DENND5B DGKD DIRAS2 DOK3 DUSP4 EAF2 EBF1 EDARADD EHD1 EPHX1 ERO1B ETS2 FAM167A FARSB FCGR2B FCMR FCRL1 FCRLA FOXP1 GAD1 GADD45A GGA2 GPD1L GRAP GUCD1 HIP1R ID3 IL12A IL4R IL5RA IRAK3 IRF4 KCNJ1 KCTD3 KLHL14 KLHL24 LGALS8 LMBRD1 LY6E LYL1 MAPK11 MCOLN2 MEF2C MGST1 MIF4GD MINDY1 MS4A1 MTSS1 MYBPC2 MYL4 MYO1C MYO1E N4BP2 NID1 OSBPL9 PANK4 PARP1 PAX5 PCK2 PGAP1 PHGDH PHTF2 PIKFYVE PLEKHA2 PLK2 PLPP3 POU2AF1 PPP1R16B PPP3CA PRKCE PRXL2A PTP4A3 PXDC1 PXK RABEP2 RALGPS2 RAPGEF5 RDH12 RELN S1PR3 SBK1 SCAF11 SCD SERINC4 SH2B3 SH3BP5 SLC12A6 SLC25A19 SNN SNX2 SNX30 SNX8 SPNS2 SRPK3 SWAP70 SYK SYVN1 TCF3 TEC TGIF1 TMED8 TMEM26 TMOD3 TNFRSF13C TREML2 TTPAL TUT4 UBLCP1 VPREB3 ZNF318
Column: 12864_2015_2012_MOESM2_ESM.xlsx-B_SIG_minmax_1_5x-Unnamed_1

Genes (596): ABCB9 ABCC5 ABLIM1 ABTB2 ACAA2 ACOXL ACP3 ACTL6A ACTN1 ACTN2 ACTR2 ACTR6 ACYP1 ADCY7 ADD1 ADK AEBP2 AFP AGFG1 AIF1L AKAP13 AKAP9 ALS2CL AMPD1 ANKIB1 ANKRD10 ANKRD26 ANKRD39 ANXA6 APPBP2 AQP3 AQP9 AR ARAF ARHGAP10 ARHGAP9 ARHGEF1 ARHGEF12 ARHGEF18 ARID1A ARL15 ARL4C ARL6IP5 ARMC7 ARMC8 ASB13 ASXL2 ATM ATP11B ATP1B3 ATP2B1 ATR ATRX ATXN1 AVEN B3GALNT2 B3GALT5 BACE1 BAZ1B BCAS2 BCL11B BCL2 BCL9L BDH1 BEND4 BICDL1 BIRC6 BOP1 BTG1 BZW1 CACNA2D4 CACNG7 CALCRL CALU CAMK4 CASP14 CASP8AP2 CAST CBLB CCDC126 CCDC30 CCND2 CCNE1 CCSER2 CCT4 CD163L1 CD226 CD247 CD27 CD28 CD3D CD3E CD3G CD5 CD53 CD6 CD69 CD8A CD8B CDKN1B CELF2 CELSR1 CEP19 CEP350 CEP85 CEP97 CHCHD3 CHD8 CHM CLCF1 CLIP1 CMTM6 CNGA1 COTL1 COX10 CRBN CREBBP CRIM1 CRMP1 CRYL1 CSTF3 CTDSPL2 CWF19L2 CXCR6 DAPL1 DBH DDC DDX3Y DENND2D DENND4C DEPDC1B DGKA DKC1 DNAAF4 DNAH8 DNAJA1 DNAJC1 DNAJC15 DOCK10 DOCK2 DOCK9 DOP1A DRC1 DUSP7 DYRK2 DYSF DZIP1 E2F5 EFR3A EHD3 EID2 EIF2A EIF4G1 ELK1 ELOVL5 EMB EML5 EPS15L1 ERBIN ESYT2 ETS1 EVA1B EVL F2R F2RL1 FAAH FAM199X FAM78A FAS FBXL5 FBXW2 FGF13 FKBP3 FLI1 FNTB FOCAD FOXN2 FPGT FRAT2 FRMD8 FRRS1 FSD2 GABRR2 GALNT6 GAN GARIN3 GART GBP7 GGT1 GLE1 GLIPR2 GMDS GNAI3 GNAS GOLM2 GPBP1 GPR174 GPR68 GPR83 GPSM2 GRAMD2B GRAP2 GSK3B GTF2I GTPBP4 HDAC4 HDAC7 HDGFL3 HECA HELZ HERC3 HID1 HMG20A HNRNPDL HNRNPR ICOS IDE IFT80 IGF2BP2 IGF2BP3 IGF2R IGFBP4 IGFLR1 IGSF23 IGSF6 IKBKE IKZF4 IKZF5 IL27RA IL6R IL7R ING1 INPP4B IPCEF1 ITGAE ITGB5 ITK ITM2A ITPKB IZUMO1R JAKMIP1 KAT2B KBTBD11 KCNC1 KCNH3 KCNMB4 KCNN4 KDM6A KIF1B KIF5B KLF13 KLF3 KLHDC1 KLK8 KRIT1 LAPTM5 LASP1 LAT LBR LCK LCOR LEF1 LEPROTL1 LIMD2 LNPEP LONP2 LRIF1 LRIG1 LRRC75B LSM14A LYPD6B LYPLA1 MACF1 MACROD1 MAML2 MAP4K4 MAPK1 MATR3 MBNL1 MBOAT1 ME2 MECR MED18 METTL27 METTL8 MEX3A MEX3B MGST2 MIGA1 MINPP1 MITD1 MLLT3 MYH9 MYO9A MYSM1 NCK1 NCK2 NCKAP1 NCOA2 NCOR2 NDRG2 NDUFAF4 NEFH NIPAL1 NIPBL NLK NLRC3 NOCT NOP10 NOTCH1 NR2C2 NRIP1 NRIP2 NSA2 NSD3 NSG2 NT5C3B NT5E NTRK3 NUCLEOLIN NUP153 ORAI2 OVGP1 OXCT1 OXSM PAFAH1B1 PAG1 PATJ PBRM1 PCED1B PCGF5 PCMTD2 PDCD4 PDCL PDE7A PDK1 PELI1 PHF14 PHF20L1 PIGA PIK3CA PIK3CD PIK3IP1 PIM2 PITPNC1 PITPNM2 PJA1 PKNOX1 PLAA PLCG1 PLCXD2 PLEKHB2 PLEKHG2 PMM2 PMS2 PNN POU5F2 PPARGC1B PPIC PPM1B PPM1H PPP1CB PPP1R13L PPP4R2 PRKCA PRKCH PRKCQ PRRC2C PRRG1 PRRT1 PRSS12 PSIP1 PSKH1 PSMG2 PTBP1 PTCH2 PTP4A2 PTPRC PTPRK PXYLP1 R3HDM1 RAB10 RAB3IP RACGAP1 RAD1 RAD21 RAD23B RANBP9 RAPGEF4 RAPGEF6 RASA2 RASAL3 RASGRP1 RB1CC1 RBM26 RBM39 RCBTB1 RCN1 REPS1 RFLNB RGCC RGS11 RICTOR RIF1 RIPOR2 RNF125 RNF138 RNF145 RNF32 RNF7 RORA RPF1 RPL12 RPL17 RPL22L1 RPL30 RPL37A RPRD2 RPS17 RRAGD RRAS2 RRS1 RSF1 RTCB RWDD4 S1PR1 SARAF SATB1 SCML4 SCYL2 SEC62 SEMA3F SEMA6C SENP7 SEPTIN6 SERINC1 SESN1 SETD6 SETX SF1 SF3B4 SFMBT2 SGIP1 SGK1 SGPP1 SH3KBP1 SIAH1 SIDT1 SIT1 SKAP1 SKI SKP1 SLAIN1 SLAMF6 SLC12A7 SLC16A1 SLC16A5 SLC17A9 SLC25A27 SLC25A32 SLC2A9 SLC35D1 SLC35F2 SLC35G1 SLC37A1 SLC6A19 SLCO2B1 SMAD4 SMAD7 SMC4 SMC6 SMCHD1 SMG7 SMO SMURF1 SNAI3 SNRK SNRNP40 SNRPN SNTB1 SOCS1 SOCS3 SORBS1 SP3 SPRED2 SPTLC1 SRP54 SRPK1 SRPK2 SRRM1 SSBP1 SSBP2 SSBP3 STIM1 STN1 STX1A SUGT1 SYNJ2BP SYT11 TANC1 TASP1 TBCEL TBXA2R TCF7 TDRP TERF1 TESC TET1 TFPI TGFBR3 THADA THEMIS THOC1 THY1 TIMM9 TIPE1 TLE4 TM9SF3 TMED5 TMEM164 TMEM181 TMEM33 TMIE TMLHE TNFRSF25 TNFSF10 TNFSF8 TNIK TNKS2 TNRC6B TOB1 TOMM20 TOP2B TOX TP53 TPP2 TPST2 TRAF3IP2 TRAPPC12 TRAT1 TRIB2 TRIP11 TRNT1 TRPM1 TRPM7 TSPAN12 TTC13 TTC3 UBA3 UBAP2 UBAP2L UBASH3A UBE2K UBE3D UBR1 UBXN11 UCK2 UHRF2 UNC5CL UROC1 USP14 USP24 USP28 USP3 USP32 USP34 USP53 UTRN UTY VIPR1 WASHC3 WDR33 WDR89 WIZ WWOX XPO4 YARS2 YOD1 YTHDC1 YTHDF3 YWHAZ ZBTB25 ZBTB4 ZBTB44 ZBTB7A ZCCHC10 ZDHHC20 ZFP64 ZMAT2 ZMYND11 ZNF260 ZNF292 ZNRF2 ZSWIM6 ZYG11B ZZZ3
Column: 12864_2015_2012_MOESM2_ESM.xlsx-CD8_T_SIG_mean_2x-Unnamed_1

Genes (303): ABCB9 ABLIM1 ABTB2 ACOXL ACP3 ACTN1 ACTN2 ACTR2 ADCY7 ADD1 AFP AGFG1 AIF1L AKAP13 AKAP9 ALS2CL AMPD1 ANKIB1 ANKRD26 ANKRD39 APPBP2 AQP3 ARHGEF18 ARL15 ARMC7 ATP1B3 ATR ATRX ATXN1 BAZ1B BCAS2 BCL11B BCL2 BCL9L BDH1 BICDL1 BIRC6 CALU CAMK4 CASP14 CCDC30 CCND2 CD163L1 CD226 CD247 CD28 CD3D CD3E CD3G CD5 CD6 CD8A CD8B CDKN1B CEP97 CLCF1 CLIP1 CNGA1 COX10 CREBBP CRYL1 CTDSPL2 CXCR6 DAPL1 DDC DDX3Y DENND2D DKC1 DNAAF4 DNAH8 DNAJA1 DNAJC1 DOCK10 DOCK2 DOCK9 DOP1A DRC1 DYRK2 DYSF DZIP1 E2F5 EFR3A EHD3 EID2 EIF4G1 EMB EVL F2RL1 FAAH FAM78A FAS FBXW2 FGF13 FKBP3 FNTB FRMD8 GABRR2 GAN GARIN3 GART GGT1 GLIPR2 GNAS GOLM2 GPR174 GPR83 GRAP2 GTPBP4 HDGFL3 ICOS IDE IFT80 IGF2BP2 IGF2BP3 IGF2R IGFBP4 IGFLR1 IKBKE IL27RA IL7R INPP4B IPCEF1 ITGB5 ITK ITPKB IZUMO1R KBTBD11 KCNH3 KDM6A KIF1B KIF5B KLF3 KLHDC1 KLK8 KRIT1 LAPTM5 LAT LEF1 LIMD2 LRIF1 LRIG1 LYPD6B MACROD1 MAML2 MAP4K4 MBNL1 MBNL3 MED18 METTL27 MEX3B MGST2 MLLT3 MYO9A NCK1 NCOR2 NDRG2 NEFH NIPAL1 NLK NOCT NOP10 NR2C2 NRIP2 NSD3 NSG2 NT5E NTRK3 NUP153 OXCT1 PATJ PCGF5 PDCD4 PDE7A PDK1 PELI1 PIGA PIK3CD PIK3IP1 PITPNC1 PJA1 PLCG1 PMM2 PPARGC1B PPIC PPP1R13L PRKCA PRRC2C PRRG1 PSIP1 PTBP1 PTPRC PTPRK R3HDM1 RAB10 RAD21 RANBP9 RAPGEF4 RAPGEF6 RASAL3 RASGRP1 RB1CC1 REPS1 RFLNB RGCC RICTOR RIF1 RNF125 RNF138 RNF32 RNF7 RPF1 RPL22L1 RPL30 SARAF SCML4 SEMA6C SENP7 SESN1 SF1 SF3B4 SFMBT2 SH3KBP1 SIDT1 SIT1 SKAP1 SKI SLAMF6 SLC16A1 SLC16A5 SLC17A9 SLC25A32 SLC35D1 SLC35F2 SLC37A1 SLC6A19 SMAD4 SMAD7 SMC4 SNAI3 SNRPN SNTB1 SPRED2 SRPK2 SRRM1 SSBP2 SSBP3 STIM1 STN1 STX1A TASP1 TCF7 TDRP TERF1 TET1 TFPI TGFBR3 THADA THEMIS TIMM9 TIPE1 TMIE TMLHE TNFSF8 TNIK TOB1 TOP2B TOX TP53 TPP2 TRAF3IP2 TRAPPC12 TRAT1 TRIB2 TRPM1 TSPAN12 TTC3 UBAP2 UBAP2L UBASH3A UBE2K UBR1 UCK2 UHRF2 UROC1 USP14 USP25 USP28 USP53 UTRN UTY VIPR1 WASHC3 WDR89 WWOX YOD1 YWHAZ ZBTB44 ZDHHC20 ZMAT2 ZNRF2 ZSWIM6 ZYG11B ZZZ3
Column: 12864_2015_2012_MOESM2_ESM.xlsx-CD8_T_SIG_minPair_mean_2x-Unnamed_1

Genes (317): ABCB9 ABLIM1 ABTB2 ACOXL ACP3 ACTN1 ACTN2 ACTR6 ADCY7 ADD1 AFP AGFG1 AIF1L AKAP13 AKAP9 ALS2CL AMPD1 ANKRD10 ANKRD26 AQP3 AR ARID1A ARL15 ARL6IP5 ARMC7 ASXL2 ATP1B3 ATR ATXN1 BAZ1B BCAS2 BCL11B BDH1 BICDL1 BIRC6 BTF3 CALCRL CAMK4 CCDC30 CCND2 CD163L1 CD226 CD247 CD28 CD3D CD3E CD3G CD5 CD6 CD8A CD8B CDKN1B CEP97 CHM CLCF1 CLIP1 CNGA1 CRBN CREBBP CRMP1 CRYL1 CXCR6 DAPL1 DDC DENND2D DKC1 DNAAF4 DNAH8 DNAJA1 DNAJC1 DNAJC15 DOCK10 DOCK2 DOCK9 DOP1A DRC1 DUSP7 DYRK2 DYSF DZIP1 E2F5 EFR3A EHD3 EID2 EMB EVL F2RL1 FAAH FAM78A FAS FBXW2 FGF13 FKBP3 FNTB FRMD8 GABRR2 GARIN3 GART GGT1 GLIPR2 GNAI3 GNAS GOLM2 GPR174 GPR83 GPSM2 GRAP2 GTPBP4 HDAC7 HDGFL3 HECA HNRNPR ICOS IDE IFT80 IGF2BP2 IGF2BP3 IGF2R IGFBP4 IGFLR1 IGSF23 IKBKE IL27RA IL7R INPP4B IPCEF1 ITGB5 ITK ITPKB KAT2B KBTBD11 KCNH3 KCNMB4 KCNN4 KIF5B KIF5C KLF13 KLF3 KLHDC1 KLK8 LAPTM5 LAT LEF1 LIMD2 LRIF1 LRIG1 LRRC75B LSM14A LYPD6B MACROD1 MAML2 MAP4K4 MBNL1 METTL8 MGST2 MIGA1 MLLT3 NCK1 NCOR2 NDRG2 NEFH NIPAL1 NLK NOCT NOP10 NRIP2 NSA2 NSD3 NSG2 NT5E NTRK3 NUP153 OXCT1 PATJ PBRM1 PCED1B PCGF5 PDCD4 PDK1 PELI1 PIGA PIK3CD PIK3IP1 PITPNC1 PJA1 PKNOX1 PLCG1 PLCXD2 PLEKHB2 PPARGC1B PPIC PPP1CB PPP1R13L PRKCA PRRG1 PSIP1 PSMG2 PTBP1 PTPRK RAB10 RAB3IP RAD21 RANBP9 RAPGEF4 RAPGEF6 RASGRP1 RB1CC1 REPS1 RFLNB RGCC RGS11 RIF1 RNF125 RNF138 RNF32 RNF7 RPF1 RPL12 RPL22L1 RPL30 RPS17 SARAF SCML4 SEMA6C SESN1 SETD6 SF1 SF3B4 SFMBT2 SH3KBP1 SIDT1 SIT1 SKAP1 SKI SLAMF6 SLC12A7 SLC16A1 SLC16A5 SLC17A9 SLC25A32 SLC35D1 SLC35F2 SLC37A1 SLC6A19 SMAD4 SMAD7 SMC4 SMO SNAI3 SNRNP40 SNRPN SNTB1 SPRED2 SPTLC1 SRPK1 SRPK2 SRRM1 SSBP2 SSBP3 STIM1 STN1 STX1A SUGT1 SYT11 TASP1 TCF7 TDRP TERF1 TESC TET1 TFPI TGFBR3 THADA THEMIS THY1 TIPE1 TMIE TMLHE TNFRSF25 TNFSF8 TNIK TOB1 TOMM20 TOP2B TOX TP53 TPP2 TRAF3IP2 TRAT1 TRIP11 TRPM1 TSPAN12 TTC3 UBA3 UBAP2 UBASH3A UBE2K UCK2 UHRF2 UROC1 USP14 USP28 UTRN VIPR1 WDR89 WWOX XPO4 YOD1 YWHAZ ZBTB44 ZDHHC20 ZMAT2 ZNF260 ZNRF2 ZSWIM6 ZYG11B ZZZ3
Column: 12864_2015_2012_MOESM2_ESM.xlsx-CD8_T_SIG_minmax1_5x-Unnamed_1

Genes (910): ABCA3 ABHD5 ACADL ACER3 ACOX3 ACVRL1 ADAM19 ADAM8 ADCK5 ADCY4 ADGRF5 ADORA3 AFF1 AFG2A AGPAT3 AGPAT5 AHCYL2 AHR AIF1 AKR1B10 ALDH16A1 ALG8 ANAPC15 ANKLE1 ANLN ANO6 ANPEP ANXA6 ANXA7 AP1S3 AP2B1 AP2S1 APAF1 APH1B API5 APIP APOBR ARHGAP18 ARHGAP19 ARHGAP21 ARHGAP22 ARHGAP31 ARHGAP42 ARHGEF39 ARL3 ARL6 ARMC8 ARPC4 ARRB1 ASAH2 ASAP2 ASF1B ASL ASPM ATE1 ATG3 ATG9B ATMIN ATOX1 ATP2C1 ATP5IF1 ATP6V0A2 AURKA AURKB BAHCC1 BAIAP2 BAK1 BATF3 BCAT2 BCL2L14 BCL6 BID BIRC5 BNIP2 BPNT1 BRI3BP BST1 BUB1 BUB1B CABP4 CACNA1S CACNB2 CADM1 CALM1 CAMK1D CARD10 CASP3 CASP6 CBL CBR3 CBR4 CCDC107 CCDC12 CCDC50 CCDC69 CCDC86 CCDC93 CCL22 CCNA2 CCNB1 CCNB1IP1 CCNB2 CCSER1 CCT3 CD207 CD2AP CD36 CD81 CD86 CD8A CD9 CD99L2 CDC14A CDC20 CDC25A CDC25C CDC42BPB CDC45 CDC6 CDCA2 CDCA3 CDCA5 CDCA8 CDK1 CDK13 CDK14 CDKN3 CENPE CENPF CENPH CENPI CENPK CENPM CENPN CENPP CENPV CENPW CEP128 CEP55 CERT1 CFL1 CGGBP1 CGREF1 CHAF1B CHEK2 CIITA CIT CKAP2 CKAP2L CKB CKS1B CKS2 CLDN1 CLIC4 CLTB CLTRN CMC2 CMTM8 CNIH4 COL23A1 COMMD1 COPG2 COPRS COPS7A COPZ2 COQ7 CORO1B CORO1C CPD CPEB2 CPNE3 CPNE8 CPQ CREG1 CRELD2 CRIP1 CRK CRLS1 CRYAB CRYZ CS CSF2RA CSRP1 CST3 CTBP2 CTDP1 CTDSP2 CTNNBIP1 CTNND1 CTTNBP2NL CXCL10 CXCL16 CXCL9 CYB561 CYB5A CYB5R1 CYCS CYP27A1 CYP8B1 CYSLTR1 CYSTM1 DAPK1 DBI DBN1 DBNDD2 DCLRE1A DCP2 DCTPP1 DENND2C DEPTOR DGKK DHRS1 DHRS13 DHRS4 DHX32 DHX35 DIP2A DKK3 DLGAP4 DLGAP5 DNAJB13 DNASE1L3 DNHD1 DNMBP DNPH1 DOCK5 DOCK7 DPAGT1 DPP7 DPY19L1 DSCC1 DSTN DTX4 DUSP3 DUT DYM DYNLL2 E2F7 E2F8 ECE1 ECE2 ECT2 EEFSEC EEIG2 EFCAB11 EFR3A EGFL8 EGR3 EHBP1L1 EIF2AK4 EIF2B2 EIF2S1 EIF4A1 ELAC2 ELMO2 ELOA ENAH ENDOD1 ENPP5 ENSA ENTPD1 EOGT ERCC6L ERLIN1 ERLIN2 ERO1A ESYT3 ETV6 EVI2A EXOC3L4 EXT1 EXTL3 EZH2 FAM114A1 FAM149A FAM168A FANCA FANCL FARP2 FCGRT FECH FEN1 FFAR4 FGD2 FGD6 FGL2 FIGNL1 FKBP1A FKBP1B FLT1 FLT3 FMNL2 FMO5 FNBP1 FNBP1L FNDC4 FNDC5 FNDC7 FNIP2 FOXM1 FRMD4B FUCA1 FUNDC1 FXN FZD1 FZD7 GALC GALE GALNT10 GALNT7 GAMT GAS2L1 GAS2L3 GATM GCAT GCLC GCSAM GDPD5 GET3 GFER GFOD1 GFPT1 GIN1 GINS2 GINS4 GKAP1 GLCE GLIPR1 GLRX GM2A GMDS GMFB GMPR2 GNA13 GNG2 GOLIM4 GORASP2 GOT2 GP2 GPR33 GPR34 GPR4 GPR65 GPRC5C GSDME GTF2E2 GTF2IRD1 GUSB H2AX HABP4 HACD2 HAVCR2 HDAC11 HDAC6 HDLBP HELLS HEPACAM2 HEXA HINT3 HIPK2 HIPK3 HK3 HMGB2 HMMR HMOX1 HNRNPLL HOMER2 HPS4 HPS5 HRAS HS6ST1 HSD17B11 HSD3B7 HSDL2 HTR7 HYOU1 ID2 IDH1 IDO1 IFNGR1 IFT22 IL12B IL13RA1 IL15 IL6 ILDR1 IMPA2 INCENP INIP INPP5D INSIG2 IQGAP3 IRF5 ISOC1 ISYNA1 ITGA1 ITGA8 ITGAE ITGB1BP1 ITM2C ITPRIPL2 IVNS1ABP JAG2 JAZF1 KCNK12 KHDRBS3 KIF18B KIF20A KIF20B KIF22 KIF23 KIF2C KIF4A KIF5A KIFAP3 KMT5A KNSTRN KNTC1 KPNA3 KYAT3 LACC1 LAP3 LAPTM4B LARP1B LEPROT LGALS3 LIG1 LIMA1 LIMS1 LIPA LMAN1 LMNB1 LMO1 LPAR6 LPCAT1 LRRC1 LRRC28 LRRC3 LRRC40 LRRC59 LSR LTBP2 LY75 LY96 LZTFL1 MAB21L3 MAD2L1 MAN1B1 MAN2B1 MAP2K3 MAP2K6 MAP3K12 MAP3K20 MAP4K5 MAPK9 MARCKS MCM10 MCM3 MCM5 MCRIP2 MCTP1 MEAF6 MED9 MELK MET MGAT4B MGLL MICALL2 MINDY3 MIPEP MIS12 MIS18BP1 MKI67 MLEC MORN1 MOSPD1 MOSPD2 MPC2 MPI MPZL2 MRAS MRPL17 MRPL50 MRPL54 MRPS25 MRPS27 MRPS28 MST1 MTCH2 MTFR2 MTMR10 MTMR14 MTMR4 MTPN MX1 MXD3 MYCL MYL11 MYO9A MYOM1 NAAA NAALAD2 NABP1 NADK2 NAGA NAGK NAMPT NCAPG NCAPG2 NCAPH NCBP2 NCK2 NCOA7 NDC1 NDUFAF2 NDUFAF6 NECTIN1 NEDD4 NEK2 NEURL1B NF1 NFKBIL1 NFXL1 NHLRC2 NIBAN1 NLGN2 NMRAL1 NMT2 NOSTRIN NOTCH4 NR4A3 NSD2 NSL1 NT5C2 NUDT2 NUDT8 NUDT9 NUF2 NUS1 NUSAP1 OCSTAMP OLFM1 ORAI1 ORC6 OXCT1 P2RX5 P2RX7 P2RY6 P3H2 PAK1 PANK1 PARP12 PARP8 PARPBP PBK PBX1 PCBD2 PCSK5 PDE1B PDE8A PDE8B PDIA3 PDIA5 PDIA6 PDLIM5 PDLIM7 PFKFB1 PFKP PGAM1 PGAP6 PGK1 PHACTR2 PHF10 PHKA2 PI4K2A PIANP PID1 PIEZO1 PIF1 PIGF PIGN PIK3CB PKIB PLBD1 PLCB4 PLCE1 PLEK PLEKHA5 PLEKHA8 PLEKHB2 PLEKHF2 PLEKHO1 PLEKHO2 PLIN2 PLK1 PLK4 PLPP1 PLPP2 PLPP5 PLPP6 POGLUT1 POLE2 POLR1A POLR3K POMP POP1 PPA1 PPARG PPEF2 PPFIBP1 PPFIBP2 PPHLN1 PPM1M PPP1R11 PPP2R3C PPT1 PPT2 PRAF2 PRC1 PRDX2 PRDX4 PREB PRELID2 PRKAR2A PRKAR2B PRKRA PRMT1 PROCR PROSER2 PRPF19 PRR15 PRR5L PSAP PSMB7 PSMB9 PSME1 PTCD2 PTER PTGER2 PTGIS PTOV1 PTPMT1 PTRHD1 PYCR3 PYGO2 QPCT RAB10 RAB11A RAB11FIP1 RAB11FIP4 RAB13 RAB30 RAB31 RAB32 RAB43 RAD23A RAD51AP1 RALA RALB RAMP1 RASGRP3 RASGRP4 RBBP8 RBM47 RBPJ RCBTB2 RCN2 RENBP RFXAP RHOBTB1 RIPK1 RMDN1 RNF141 RNF144B RNF150 RNF157 RNF180 RNF217 RNF4 RNH1 RNPEP RPE RPF2 RPL14 RPN1 RPS27L RPS3 RPS6KA2 RPS6KC1 RRBP1 RRM1 RRM2 RTCA RTN4 RUMY1 SAPCD2 SASS6 SCARB1 SDAD1 SDC3 SDF2L1 SEMA4F SEPHS1 SEPTIN3 SEPTIN6 SERPINB2 SERPINB8 SERPINF1 SESTD1 SFT2D2 SGSM3 SH3BP1 SH3PXD2B SH3TC1 SHCBP1 SHROOM4 SIAH2 SIPA1L3 SIRAL2 SIVA1 SKAP2 SLAMF7 SLAMF8 SLC11A1 SLC12A9 SLC20A2 SLC22A23 SLC25A10 SLC25A13 SLC25A20 SLC25A26 SLC25A38 SLC25A39 SLC30A7 SLC31A1 SLC31A2 SLC33A1 SLC35F6 SLC35H1 SLC36A3 SLC66A1 SLC66A2 SLC67A1 SLC71A1 SLC75A1 SLC8B1 SLC9A9 SLCO3A1 SLK SMCO4 SMDT1 SMYD2 SNAP23 SNX13 SNX22 SNX24 SOAT1 SOD1 SPAG5 SPC24 SPC25 SPG21 SPOP SPP1 SRGAP2 ST3GAL5 STARD3NL STBD1 STIL STMN1 STOM STRIP2 STX12 STX17 STX2 STX3 SULT1A1 SYCE2 SYNE1 SYNPO SYNRG TACC3 TALDO1 TAP1 TAP2 TAX1BP3 TBC1D24 TBC1D31 TBC1D7 TBC1D9 TBCA TBXAS1 TCF19 TCTN2 TECPR2 TEFM TENT2 TENT5C THAP4 TIAM1 TICAM1 TIFAB TJP3 TK1 TKTL1 TLR3 TM2D2 TM4SF5 TM9SF2 TMBIM1 TMEFF1 TMEM107 TMEM181 TMEM205 TMEM256 TMEM39A TMEM50B TMEM70 TMPO TMTC3 TNFAIP1 TNFAIP2 TNFRSF1A TNFRSF21 TNKS TNNI2 TOP2A TOR1A TOR1AIP2 TOR1B TOR3A TPCN2 TPK1 TPM2 TPMT TPX2 TRABD2B TRAFD1 TRAIP TREML4 TRIM35 TRIM41 TRIO TRIP13 TRIP6 TRIT1 TRPM2 TSPAN33 TSPAN4 TSPOAP1 TSSC4 TTC39A TTC7B TTC8 TTC9C TTK TTLL4 TUBB2A TUBB6 TULP3 TXN TXNDC15 TXNDC17 TYMS TYW3 UAP1L1 UBE2C UBE2F UBE2J1 UBE2M UBE2N UBE2S UBE2T UBFD1 UBQLN1 UCP2 UGT1A1 UMPS UNC119 UNC119B UQCC1 USP12 USP22 UXS1 VAMP3 VAV3 VCAM1 VHL VKORC1L1 VPS37C VPS9D1 VRK2 VWF WDFY3 WDFY4 WDR12 WDR86 WDR91 WDSUB1 XCR1 YDJC YIF1B ZBTB42 ZBTB46 ZCCHC4 ZDHHC2 ZDHHC23 ZFX ZFYVE9 ZNF276
Column: 12864_2015_2012_MOESM2_ESM.xlsx-CD8a_DC_SIG_mean_2x-Unnamed_1

Genes (352): ACER3 ACOX3 ACVRL1 ADAM19 ADAM8 ADCY4 ADGRF5 ADORA3 AFF1 AHCYL2 AIF1 ANAPC15 ARHGAP18 ARHGAP22 ARHGAP42 ARL6 ARMC8 ARRB1 ASL ATG9B ATP5IF1 AURKB BAHCC1 BCL2L14 BST1 CACNA1S CADM1 CALM1 CAMK1D CARD10 CASP6 CBR3 CCDC86 CCDC93 CCL22 CCNB1 CCNB1IP1 CCSER1 CD207 CD36 CD81 CD86 CD99L2 CDC20 CDC25C CDK14 CDKN3 CENPE CENPP CENPV CERT1 CGREF1 CLDN1 CLTRN CMTM8 COL23A1 COPG2 COPRS COPZ2 CPD CPNE8 CPQ CREG1 CST3 CTBP2 CTDP1 CTNNBIP1 CTNND1 CTTNBP2NL CXCL16 CXCL9 CYB561 CYB5A CYB5R1 CYP8B1 CYSTM1 DBN1 DGKK DHX32 DKK3 DNAJB13 DNASE1L3 DNMBP DNPH1 DOCK5 DPAGT1 DPP7 DYNLL2 ECE1 ECE2 EEFSEC EFCAB11 EGFL8 EIF2B2 ELAC2 ENAH ENDOD1 ERCC6L ERLIN1 ERO1A ESYT3 EXOC3L4 FAM149A FANCA FARP2 FFAR4 FGD2 FGD6 FKBP1B FLT1 FMO5 FNBP1 FNBP1L FNDC5 FNDC7 FNIP2 FRMD4B FUCA1 FXN FZD1 FZD7 GALC GAS2L1 GAS2L3 GATM GCAT GCSAM GDPD5 GFOD1 GLRX GP2 GPR33 GPR4 GPR65 GTF2E2 GUSB HACD2 HAVCR2 HELLS HEPACAM2 HIPK2 HIPK3 HK3 HMMR HMOX1 HOMER2 HPS4 HSD17B11 HSD3B7 HTR7 IFT22 IL12B IL15 ISYNA1 ITGA1 ITGA8 ITPRIPL2 JAG2 JAZF1 KIF18B KNSTRN KYAT3 LACC1 LAP3 LAPTM4B LARP1B LGALS3 LIMA1 LIPA LPAR6 LRRC1 LRRC28 LRRC3 LRRC40 LSR LTBP2 LZTFL1 MAB21L3 MAP2K6 MAP3K12 MAP3K20 MCRIP2 MCTP1 MET MGAT4B MGLL MICALL2 MINDY3 MLEC MORN1 MOSPD2 MPZL2 MRAS MRPS27 MST1 MTMR4 MYCL MYL11 MYO9A NAAA NAALAD2 NAGA NAGK NCOA7 NDUFAF6 NEURL1B NFXL1 NHLRC2 NIBAN1 NMT2 NOTCH4 NUDT9 OCSTAMP OLFM1 P2RY6 P3H2 PBX1 PCSK5 PDE1B PDE8B PDIA3 PDIA5 PDLIM5 PFKFB1 PFKP PGAM1 PHKA2 PI4K2A PIANP PID1 PLCB4 PLCE1 PLEKHO2 PLIN2 PLK4 PLPP1 POLR1A POLR3K PPA1 PPEF2 PPFIBP1 PPFIBP2 PPHLN1 PPP1R11 PPT1 PPT2 PREB PRELID2 PRKAR2B PRKRA PROSER2 PRPF19 PRR15 PSAP PTER PTGER2 PTGIS PTRHD1 RAB11A RAB32 RAB43 RALA RALB RBPJ RCBTB2 RHOBTB1 RNF141 RNF144B RNF217 RPS6KA2 RUMY1 SDAD1 SDC3 SDF2L1 SEMA4F SEPTIN3 SERPINB2 SERPINB8 SERPINF1 SGSM3 SH3PXD2B SLC11A1 SLC20A2 SLC22A23 SLC25A20 SLC25A26 SLC31A2 SLC35F6 SLC66A1 SLC66A2 SLC67A1 SLC71A1 SLC8B1 SLCO3A1 SMYD2 SNX22 SNX24 SPC24 SPOP SPP1 ST3GAL5 STBD1 STRIP2 STX17 STX3 SULT1A1 SYNPO SYNRG TBXAS1 TCTN2 TENT5C TIAM1 TKTL1 TLR3 TM4SF5 TMEFF1 TMTC3 TNFAIP1 TNFAIP2 TNNI2 TPCN2 TPM2 TPMT TRABD2B TREML4 TRIM35 TRIP6 TRPM2 TSPAN33 TTC39A TTC8 TUBB2A TUBB6 TXN TXNDC15 TXNDC17 UBE2C UBFD1 UNC119B UQCC1 USP12 VCAM1 VPS37C VPS9D1 VWF WDFY3 WDR86 WDSUB1 XCR1 ZDHHC2 ZDHHC23 ZNF276
Column: 12864_2015_2012_MOESM2_ESM.xlsx-CD8a_DC_SIG_minPair_mean_2x-Unnamed_1

Genes (472): ACER3 ACOX3 ACVRL1 ADAM19 ADAM8 ADCK5 ADCY4 ADGRF5 ADORA3 AFF1 AHCYL2 AHR AIF1 ALDH9A1 ANAPC15 ARHGAP18 ARHGAP22 ARHGAP42 ARHGEF39 ARL6 ARMC8 ARRB1 ASAP2 ASL ATG9B ATMIN ATOX1 ATP5IF1 AURKB BAHCC1 BCAP29 BCL2L14 BPNT1 BST1 CABP4 CACNA1S CADM1 CALM1 CAMK1D CARD10 CASP3 CASP6 CBR3 CCDC107 CCDC86 CCNB1 CCNB1IP1 CCSER1 CD207 CD36 CD86 CD8A CD9 CD99L2 CDC20 CDC25C CDCA3 CDCA5 CDK1 CDK14 CDKN3 CENPP CENPV CERT1 CGREF1 CLDN1 CLIC4 CLTRN CMC2 CMTM8 COL23A1 COPG2 COPRS COPZ2 CPD CPEB2 CPNE8 CPQ CREG1 CRLS1 CS CST3 CTBP2 CTDP1 CTNND1 CTTNBP2NL CXCL16 CXCL9 CYB561 CYB5A CYB5R1 CYCS CYP8B1 CYSLTR1 CYSTM1 DBN1 DCLRE1A DCP2 DENND2C DGKK DHRS1 DHRS13 DHX32 DHX35 DKK3 DLGAP4 DNAJB13 DNASE1L3 DNMBP DNPH1 DOCK5 DPAGT1 DPP7 DUSP3 DYNLL2 ECE1 ECE2 EEFSEC EGFL8 EIF2B2 EIF2S1 EIF4A1 ELAC2 ELOA ENAH ENDOD1 ENPP5 ERCC6L ERO1A ESYT3 EXOC3L4 EXTL3 FAM149A FANCA FARP2 FECH FFAR4 FGD2 FGD6 FKBP1B FLT1 FMO5 FNBP1 FNBP1L FNDC5 FNDC7 FNIP2 FOXM1 FRMD4B FUCA1 FUNDC1 FXN FZD1 FZD7 GALC GALNT10 GAS2L1 GAS2L3 GATM GCAT GCSAM GDPD5 GFOD1 GKAP1 GLRX GMPR2 GOT2 GP2 GPR33 GPR4 GPR65 GPRC5C GTF2E2 GUSB H2AX HABP4 HACD2 HAVCR2 HELLS HEPACAM2 HIPK2 HIPK3 HK3 HMMR HMOX1 HOMER2 HPS4 HPS5 HSD17B11 HSD3B7 HTR7 ID2 IFT22 IL12B IL15 IL6 INPP5D ISOC1 ISYNA1 ITGA1 ITGA8 ITPRIPL2 JAG2 JAZF1 KIF18B KIF23 KNSTRN KYAT3 LACC1 LAP3 LAPTM4B LARP1B LGALS3 LIMA1 LIPA LPAR6 LRRC1 LRRC28 LRRC3 LRRC40 LSR LTBP2 LZTFL1 MAB21L3 MAP2K6 MAP3K12 MAP3K20 MAPK9 MCRIP2 MCTP1 MET MGAT4B MGLL MICALL2 MINDY3 MLEC MORN1 MOSPD1 MOSPD2 MPZL2 MRAS MRPL50 MRPS27 MST1 MTMR4 MYCBP MYCL MYL11 MYO9A NAAA NAALAD2 NADK2 NAGA NAGK NCBP2 NCK2 NCOA7 NDUFAF6 NEURL1B NFXL1 NHLRC2 NIBAN1 NLGN2 NMT2 NOTCH4 NT5C2 NUDT9 NUS1 OCSTAMP OLFM1 OXCT1 P2RY6 P3H2 PAK1 PARP12 PBK PBX1 PCSK5 PDE1B PDE8A PDE8B PDIA3 PDIA5 PDLIM5 PFKFB1 PGAM1 PGK1 PHKA2 PI4K2A PIANP PID1 PLCB4 PLCE1 PLEKHF2 PLEKHO2 PLIN2 PLK1 PLK4 PLPP1 PLSCR3 POLR1A POLR3K POP1 PPA1 PPARG PPEF2 PPFIBP1 PPFIBP2 PPHLN1 PPP1R11 PPP1R15B PPP2R3C PPT1 PPT2 PRDX2 PREB PRELID2 PRKAR2A PRKAR2B PRKRA PROSER2 PRPF19 PRR5L PSAP PSMB7 PSMB9 PTCD2 PTER PTGER2 PTGIS PTRHD1 RAB10 RAB11A RAB11FIP1 RAB11FIP4 RAB32 RAB43 RALA RALB RBPJ RCBTB2 RCN2 RFXAP RHOBTB1 RNF141 RNF144B RNF150 RNF217 RPN1 RPS3 RPS6KA2 RRM2 RTCA RUMY1 SAPCD2 SDAD1 SDC3 SDF2L1 SEMA4F SEPTIN3 SERPINB2 SERPINB8 SERPINF1 SGSM3 SH3PXD2B SLC11A1 SLC22A23 SLC25A20 SLC25A26 SLC31A2 SLC35F6 SLC66A1 SLC66A2 SLC67A1 SLC71A1 SLC8B1 SLC9A9 SLCO3A1 SLK SMCO4 SMYD2 SNX22 SNX24 SOD1 SPC24 SPOP SPP1 SRGAP2 ST3GAL5 STBD1 STRIP2 STX17 STX2 STX3 SULT1A1 SYNE1 SYNPO SYNRG TAP1 TAP2 TBCA TBXAS1 TCF19 TCTN2 TECPR2 TENT2 TENT5C TIAM1 TICAM1 TKTL1 TLR3 TM4SF5 TM9SF2 TMBIM1 TMEFF1 TMEM205 TMTC3 TNFAIP1 TNFAIP2 TNFRSF21 TNNI2 TOR1A TOR1AIP2 TOR1B TPCN2 TPM2 TPMT TRABD2B TRAIP TREML4 TRIM35 TRIP6 TRPM2 TSPAN33 TSPOAP1 TTC39A TTC8 TTC9C TTLL4 TUBB2A TUBB6 TXN TXNDC15 TXNDC17 TYW3 UBE2C UBE2J1 UBFD1 UGT1A1 UMPS UNC119 UNC119B UQCC1 USP12 VAV3 VCAM1 VHL VKORC1L1 VPS37C VPS9D1 VWF WDFY3 WDR86 WDSUB1 XCR1 YDJC ZBTB42 ZCCHC4 ZDHHC2 ZDHHC23 ZFYVE9 ZNF276
Column: 12864_2015_2012_MOESM2_ESM.xlsx-CD8a_DC_SIG_minmax1_5x-Unnamed_1

Genes (616): ABCA9 ABHD1 ABHD12 ABI3 ABL1 ABR ACAD11 ACE ACOT7 ACP2 ACTR1B ACVR2A ADA ADAM22 ADAM23 ADAMDEC1 ADAP1 ADGRA2 ADGRE1 ADGRG5 ADGRG6 ADGRL3 AEBP2 AFDN AGAP1 AKAP7 ALCAM ALDH1A2 AMZ1 ANKRD35 ANXA3 ANXA4 ANXA5 AP1S2 APOF APP ARF4 ARHGAP11A ARHGAP28 ARHGAP39 ARHGAP6 ARHGEF2 ARRDC2 ASB2 ASPNAT ASPRV1 ATAD5 ATF6 ATG4C ATP11A ATXN10 ATXN7L1 AVPI1 AXL B4GALT6 BACH1 BASP1 BAZ2B BBS9 BCAS1 BEND4 BMP2 BMP8A BRI3 BRI3BP BTF3 C1QA C1QB C1QC C3 CACNB3 CADM3 CALHM6 CALM3 CAMKK1 CAMKMT CAMTA2 CAPSL CARMIL1 CASK CASP1 CASP7 CASS4 CBFA2T3 CCDC102A CCDC112 CCDC163 CCDC28B CCDC88A CCDC88B CCND1 CCNF CCRL2 CD244 CD274 CD300A CD300LB CD300LD CD302 CD80 CDC42 CDC42EP2 CDCP1 CDH17 CDHR3 CDKN1A CDKN2B CDON CELF4 CEP63 CEP70 CFLAR CFP CHD9 CHKA CHN2 CHST7 CIT CLEC6A CLEC7A CLN8 CLPTM1 CNNM4 CNTLN COL17A1 COTL1 CPE CRISPLD2 CRYL1 CSF1R CSGALNACT2 CTC1 CTNND2 CTSC CTSE CXCL2 CYB5R3 CYGB CYRIA CYRIB DAGLB DAPP1 DDHD1 DDI2 DDR1 DDX60 DENND3 DENND5A DGAT2 DHX58 DMRTB1 DNA2 DNAH2 DNAJB14 DNAJC16 DNAJC22 DNAJC24 DNMT3A DOCK1 DOCK10 DOCK4 DPP10 DPP4 DRAM1 DRAM2 DSCAM DSTYK DTX1 DUSP16 DUSP22 DUSP6 DYNLT2B E2F2 EEF1AKMT1 EGR1 EGR2 EHBP1L1 EHF ELAC1 ELMO1 EMILIN2 ENO3 ENOPH1 EPS8 ESAM ESPL1 ETV3 ETV5 ETV6 F11R F9 FABP4 FABP5 FADS6 FAM107B FAM135A FAM156A FAP FBRSL1 FEM1C FES FFAR2 FHOD1 FLNB FLVCR1 FPR2 FRMD5 FSCN1 FUT4 FUT7 GAB2 GADD45B GADD45G GALM GCNT1 GCNT2 GFRA2 GGCT GGH GGT5 GGTA1 GINS1 GINS3 GLIS2 GLUD1 GNGT2 GPR161 GPR35 GPX1 GRK3 GSDMD GSG1 GSN GSTK1 GSTO1 GYPC H1-0 H3-3B HACD4 HAP1 HAT1 HAUS8 HCAR2 HCK HDC HEBP1 HERC6 HES1 HIC1 HLCS HLTF HLX HOXC4 HPGD HSD17B4 HSPA1A HTRA2 HUWE1 ICOSLG IDH3A IDS IER3 IER5 IFI27 IFI30 IFIH1 IFITM1 IFITM2 IFITM3 IGSF3 IGSF6 IL10RA IL13RA1 IL1B IL1R2 IL1RN IL31RA IL4I1 IL6ST INSM1 IPO7 IRAK4 ISG15 ISG20 ITGA4 ITGAX ITGB5 JAG1 JAK2 JMJD1C JUN KCNIP3 KCNJ16 KCNK6 KDM3B KDM6B KIF13A KIF17 KIF9 KIT KLHL18 KLHL5 KNOP1 LACTB LAD1 LCP2 LHPP LIMD2 LOXL3 LPAR1 LPAR3 LPCAT2 LPL LRP1 LRRK1 LST1 LTB4R LYSMD2 LYST MAP3K14 MAP3K3 MAPK14 MAPK6 MAPK7 MAPRE1 MARCKS MARCKSL1 MARVELD1 MATK MCM3 MCUB MDH2 MED30 MEFV MEIS1 MICAL3 MKRN1 MMP12 MMP14 MMP9 MOB1A MRC2 MREG MS4A7 MTA3 MTHFS MVP MYADM MYCBP2 MYD88 MYO1B MYO1F MYO9B NADK NAP1L1 NAPSA NAV1 NBN NDST1 NDUFS4 NECTIN1 NEO1 NEURL2 NFAM1 NFE2L2 NFIX NFKB1 NFKBIZ NLRP3 NLRX1 NOD1 NPL NR2F1 NR2F6 NR4A1 NRROS NUAK1 NUDT16L1 NUDT17 NUPR1 NXPE4 OAS2 OAS3 OGFRL1 OMA1 OSGIN2 OSTF1 OTULINL PACC1 PACS2 PAOX PAPSS2 PAXBP1 PCYT1B PDCD1LG2 PDE4DIP PDHX PDK3 PDXK PEX16 PFKFB3 PFKFB4 PGAP2 PGAP6 PGGHG PHB1 PHC1 PIK3CD PIK3CG PIK3R6 PIP4K2A PLA2G4A PLA2G4F PLA2G7 PLD2 PLEK PLEKHA1 PLEKHB1 PLK3 PLXNC1 PLXND1 PMAIP1 PNPO POLA1 POLB PPP1R12C PPP1R14A PPP1R15A PRAM1 PRCP PRKCB PRNP PSTPIP2 PTGER3 PTGS2 PTK2 PTP4A2 PTPN3 PTPRE PTPRO PYGL RAB20 RAB30 RAD54B RAD54L RAPGEF1 RASA4 RASAL2 RASGRF2 RB1 RBL1 RCAN1 REEP3 REL RELB RELT REM1 RFC4 RGL1 RGS1 RGS12 RGS2 RGS3 RIN2 RNF114 RNF130 RNF149 RNF19B ROGDI RRAD RRAS RSU1 RTN1 RTP4 RUFY3 RUNDC3B RYR1 RYR3 S100A11 S100A4 S100PBP SALL2 SAMHD1 SASH1 SAT1 SBNO2 SCEL SCIN SCN2B SCN3A SDCCAG8 SDHAF1 SEL1L3 SEMA4D SERPINB7 SESN2 SGK3 SH3BGRL SH3GLB1 SIRPA SIRPB1 SKAP2 SKP2 SLA SLC12A2 SLC12A5 SLC14A1 SLC2A3 SLC43A2 SLC45A4 SLC46A3 SLC4A8 SLC6A12 SLC6A13 SLC6A6 SLC7A7 SLCO5A1 SMARCA2 SMIM3 SNX10 SNX20 SOCS2 SPATS2 SPECC1 SPG11 SPI1 SPIC SPINT1 SPIRE1 SPON1 SPRED1 SPSB1 SSH1 ST14 ST3GAL2 ST3GAL4 ST8SIA1 ST8SIA6 STAP2 STARD5 STARD9 STIMATE STK3 STK32C STOM SUCNR1 SUMF1 SUSD2 SUSD3 SYNJ1 TAGAP TATDN3 TBC1D16 TBC1D4 TCEA3 TDRD7 TEP1 TGFB1 TGFBI TGM2 THEMIS2 TIMELESS TLR2 TLR5 TLR6 TMCC2 TMEM106A TMEM131 TMEM141 TMEM14A TMEM150C TMEM158 TMEM168 TMEM170B TMEM176A TMEM176B TMEM51 TMEM86B TMOD2 TMPO TNF TNFAIP8 TNNI3 TNS3 TOP2A TPX2 TRAF1 TRAF2 TRAF3 TRIM36 TRIM37 TRIQK TRMT112 TRPS1 TSC22D1 TSPAN3 TSPAN9 TTYH3 TYMS UBE2E2 UFSP2 UHRF1 USP6NL UVRAG VAMP5 VOPP1 VRK1 VSIG10 WDFY2 WDR5B WIPF1 XAF1 ZFAND4 ZFAND5 ZFP36 ZFYVE28
Column: 12864_2015_2012_MOESM2_ESM.xlsx-CD11b_DC_SIG_mean_2x-Unnamed_1

Genes (268): ABCA9 ABHD12 ABI3 ACE ACP2 ADAM22 ADAM23 ADAMDEC1 ADAP1 ADGRE1 ADGRG5 ADGRG6 ADGRL3 AEBP2 ALCAM ANXA3 AP1S2 APOF APP ARHGAP39 ARHGAP6 ARRDC2 ASPNAT ATXN7L1 AVPI1 B4GALT6 BBS9 BMP2 BMP8A C1QA C1QB C1QC C3 CADM3 CAMKMT CAPSL CARMIL1 CASK CASS4 CCDC112 CCRL2 CD274 CD300LB CD300LD CD302 CDC42EP2 CDCP1 CDH17 CDHR3 CDKN2B CELF4 CEP63 CFLAR CHKA CHN2 CHST7 CLEC6A CLEC7A CLPTM1 CPE CRISPLD2 CSF1R CTNND2 CYGB CYRIA CYRIB DDHD1 DENND3 DMRTB1 DNAH2 DNAJC22 DNMT3A DOCK1 DOCK4 DPP10 DPP4 DRAM1 DSCAM DUSP6 DYNLT2B E2F2 EHF ELMO1 EMILIN2 ENO3 ESAM F11R F9 FABP4 FABP5 FADS6 FBRSL1 FEM1C FFAR2 FLNB FLVCR1 FPR2 FRMD5 FSCN1 FUT4 FUT7 GADD45G GALM GCNT2 GGT5 GNGT2 GPR161 GSN HACD4 HAP1 HAUS8 HCAR2 HCK HDC HEBP1 HLX HOXC4 HUWE1 IFIH1 IFITM1 IFITM2 IFITM3 IGSF3 IGSF6 IL1R2 IL1RN IL31RA INSM1 ISG20 ITGB5 JAG1 KCNJ16 KCNK6 KDM6B KIF13A KNOP1 LCP2 LPAR1 LPAR3 LPCAT2 LPL LRP1 LST1 LTB4R LYSMD2 LYST MAPK14 MAPRE1 MARCKSL1 MARVELD1 MDH2 MEFV MICAL3 MMP12 MMP14 MMP9 MREG MS4A7 MYO1B MYO9B NAV1 NDST1 NEO1 NFAM1 NLRP3 NPL NR2F1 NR2F6 NRROS NUAK1 NUPR1 NXPE4 OAS2 OGFRL1 OSGIN2 OTULINL PACC1 PAPSS2 PCYT1B PDCD1LG2 PIK3R6 PIP4K2A PLA2G4A PLA2G7 PLEKHB1 PLXNC1 PLXND1 PNPO PPP1R14A PPP1R15A PRAM1 PRNP PTGER3 PTGS2 PTPN3 PTPRE PTPRO PYGL RAB20 RAPGEF1 RASAL2 RASGRF2 RCAN1 REL RELB RGL1 RGS1 RGS12 RGS3 RIN2 RNF149 ROGDI RRAD RTN1 RYR3 S100A4 SALL2 SAMHD1 SASH1 SBNO2 SCEL SCIN SCN2B SCN3A SEL1L3 SIRPA SIRPB1 SLC12A2 SLC12A5 SLC14A1 SLC4A8 SLC6A12 SLCO5A1 SOCS2 SPATS2 SPECC1 SPIRE1 SPRED1 ST14 ST3GAL2 ST8SIA6 STARD9 STIMATE STK32C SUCNR1 SUSD2 TBC1D16 TBC1D4 TGM2 TLR5 TLR6 TMCC2 TMEM106A TMEM14A TMEM150C TMEM176A TMEM176B TMOD2 TNNI3 TRAF1 TRAF3 TRPS1 UBE2E2 USP6NL VAMP5 VRK1 VSIG10 ZFYVE28
Column: 12864_2015_2012_MOESM2_ESM.xlsx-CD11b_DC_SIG_minPair_mean_2x-Unnamed_1

Paper: PMC4617899 (part 1 of 2)
